Paper: PMC5585017
Source: Rummagene, which extracts columns of genes from supplementary tables. Genes are given as human symbols even where the study used another organism, and not in the table's order.

Column: v1.xml-Table_1-Gene
Genes (15): MATR3 CHCHD10 VCP SQSTM1 UBQLN2 PFN1 TUBA4A DCTN1 OPTN TARDBP SOD1 ANG HNRNPA1 TBK1 FUS
